Gene lists read by software from the paper's tables and supplementary files (Rummagene). Names were converted to human gene symbols, whatever the organism studied; row order is not kept.

Genes (798): A1BG, ABCC6, ABI3BP, ACADL, ACHE, ACP5, ACSF2, ACTA2, ACTG2, ACTN1, ACVR1C, ADAM19, ADAMTS19, ADAMTS2, ADAMTS7, ADAMTS8, ADAMTSL2, ADCY7, ADGRG6, ADH1A, ADH1B, ADIPOQ, ADIRF, ADM, AEBP1, AFAP1, AGBL4, AGTR1, AHNAK2, AKAP12, AKAP3, AKR1C1, AKR1C2, ALCAM, ALDH1A3, ALDH1L2, ALG11, ALOX5, AMIGO2, AMPH, ANGPT1, ANGPTL4, ANGPTL5, ANGPTL7, ANGPTL8, ANKDD1A, ANKRD23, ANKRD63, ANKS1B, AOC3, AOX1, APBA1, APBB1IP, APOB, APOC1, APOE, AQP5, ARHGAP15, ARHGAP20, ARHGEF16, ARHGEF26, ARHGEF35, ARHGEF5, ARSJ, ART4, ASIC1, ASPG, ASPNAT, ASTN2, ASXL3, ATP1B4, ATP8B4, BASP1, BCHE, BEX2, BGN, BHMT2, BMP10, BMP6, BMP7, BMP8A, BMX, BNC2, BOK, BRINP3, BRSK1, BST1, BTG3, C12orf75, C14orf132, C16orf89, C17orf107, C1QTNF1, C1R, C1orf105, C4orf54, C8orf34, CA11, CA13, CA3, CA5B, CABLES1, CACNA1D, CACNA1G, CACNA2D2, CADM2, CADM3, CADPS, CALB2, CAMK1D, CAPG, CAPN3, CARMIL1, CCDC152, CCDC163, CCDC3, CCDC80, CCL14, CCN2, CCN4, CCN5, CCR1, CD163, CD163L1, CD8A, CDC50B, CDHR1, CDK14, CDO1, CEBPA, CELSR2, CEP126, CERS1, CES1, CES4A, CFB, CFH, CFHR1, CGREF1, CHGB, CHI3L2, CHL1, CHODL, CHRDL1, CHRNE, CHST6, CHSY3, CIB2, CIDEA, CIDEC, CLCF1, CLCN6, CLDN1, CLDN11, CLDN18, CLEC2D, CLIP3, CLMP, CLSTN2, CLSTN3, CMTM5, CNN1, CNTFR, CNTN1, CNTN3, CNTN4, CNTNAP1, COL13A1, COL14A1, COL16A1, COL19A1, COL1A1, COL1A2, COL24A1, COL4A5, COL6A6, COL8A2, COL9A1, COLEC11, CP, CPEB1, CPNE8, CPT1C, CPXM1, CPXM2, CPZ, CRHBP, CRISPLD1, CRTAC1, CTSK, CTTNBP2, CYB561, CYP26B1, CYP4X1, CYS1, DACT1, DACT2, DAPK1, DAPK2, DDIT4L, DDR1, DENND2D, DGAT2, DHRS7C, DHRS9, DKK2, DKK3, DMC1, DMGDH, DNAJC6, DNALI1, DNASE1L3, DNER, DOCK11, DPT, DPYSL3, DSC1, DSG1, DUOX1, DUSP4, ECRG4, EEF1A1, EFCAB13, EFEMP1, EFS, EGR1, ELMOD1, ELN, ELOVL6, ENO2, ENPP2, ENTREP2, EPB41L3, EPHA4, EPHA7, EPOP, EPS8L2, ESR1, ETNK2, EVC, EVC2, EXOC3L2, EYA2, F10, FAAH, FADS1, FAIM2, FAM107B, FAM171A2, FAM181B, FAM184A, FAM216B, FASN, FAT3, FBLN1, FBLN2, FBLN5, FBLN7, FBN1, FBXO17, FBXO2, FCGBP, FCGR3A, FGF11, FGFR2, FILIP1L, FKBP10, FLRT1, FLRT2, FMOD, FN1, FNDC4, FOS, FOXC1, FRAS1, FRMPD2, FRRS1L, FUOM, G6PD, GABRB3, GAL3ST3, GAREM2, GAS1, GASK1A, GATA5, GCK, GDF10, GDF6, GFRA1, GFRA2, GFRA3, GHRH, GIPR, GJA5, GJD2, GLI1, GLI2, GLIPR1, GLP1R, GNAL, GNAO1, GNB5, GNG8, GPAM, GPC5, GPC6, GPD1, GPM6A, GPM6B, GPR173, GPR183, GPR34, GPR52, GPRC5A, GPX8, GREB1L, GRIA3, GRIK2, GRIK3, GRIK5, GRIN2C, GRIP1, GRK3, GSG1L, GSTM5, GXYLT2, GYG2, H1-1, H1-3, H2AC12, H3C10, H3C13, H4C11, H4C12, H4C6, HAMP, HCN1, HCN4, HDX, HECTD2, HS3ST3A1, HSD17B14, HTR2B, HTR4, ID4, IGDCC4, IGFBP3, IGFBP6, IGSF1, IGSF10, IGSF9, IL17D, IL4R, IL7R, INHA, INHBA, INPP1, INSIG1, INTS6L, ITGA10, ITGA11, ITGB3, ITLN1, JHY, KAZN, KCNA3, KCNA5, KCNA6, KCNJ3, KCNK1, KCNK17, KCNK3, KCNK5, KCNMA1, KCNT2, KCTD1, KCTD17, KHDC1, KIAA0408, KIF1A, KIF3C, KIF5C, KLB, KLHL29, KRT18, L3MBTL4, LDLRAD3, LDOC1, LEP, LEPR, LGALS12, LGI2, LGR6, LILRB5, LINGO1, LLGL2, LMAN1L, LMO3, LONRF3, LOX, LPAR1, LPAR3, LRATD1, LRATD2, LRCH2, LRMDA, LRRC17, LRRC4C, LRRC7, LRRN2, LRRN3, LYVE1, MAB21L2, MAGIX, MAL, MAL2, MAP1B, MAP3K7CL, MAPK10, MARCO, MARVELD1, MATN2, MBNL3, MCOLN3, MCUB, MDFI, MEI4, MEST, METTL24, MFAP4, MGARP, MGAT3, MGP, MGST1, MIA, MID1, MLXIPL, MMP19, MMP28, MMRN1, MNMIP1, MPZ, MR1, MS4A6A, MTHFD1L, MYBPC1, MYBPHL, MYH11, MYH6, MYL4, MYL7, MYLK, MYO5B, MYOZ1, MYRIP, NAALADL2, NAGS, NALF2, NCR3LG1, NCS1, NEB, NFATC2, NGFR, NKAIN2, NKX2-6, NKX3-1, NLGN3, NMB, NMNAT2, NMUR1, NNAT, NNMT, NOX4, NPPA, NPPB, NPY1R, NR2F1, NR2F2, NRIP3, NRP2, NSUN7, NT5E, NTM, NTN1, NTN3, NTNG2, NTRK2, NTRK3, NUAK2, NUDT10, OGDHL, OGN, OIT3, OLFM1, OLFM2, OLFML2B, OMD, OSR1, OTOGL, OXCT2, P2RY12, PABPC4L, PABPC5, PAK1, PAM, PAPLN, PCBP3, PCDH20, PCK2, PCNX2, PCSK1N, PCYT1B, PDCD1, PDE3B, PDE8B, PDGFRA, PDLIM4, PGBD5, PHGDH, PHYHIP, PI16, PITPNM3, PITX2, PKHD1L1, PKNOX2, PLA2G12B, PLA2G4A, PLAAT5, PLAC9, PLCB1, PLCB2, PLCE1, PLCG2, PLCH1, PLEKHH2, PLIN1, PLP1, PLSCR4, PLVAP, PLXNB3, PLXNC1, PMP2, PNMA2, PNMA8A, PNMA8B, PNMT, PODN, POF1B, PPM1E, PPP1R1B, PRDX1, PRELP, PRIMA1, PRKAR2B, PRKCD, PRKG2, PRPH, PRR5, PRRG4, PRRX2, PRSS23, PRSS35, PRUNE2, PSAT1, PSD, PTGER3, PTGES, PTGFR, PTGIR, PTGIS, PTGS1, PTGS2, PTK7, PTPN13, PTPRF, PTPRQ, PTPRS, PYGL, QSOX1, RAB33A, RAB34, RABGAP1L, RAC3, RANBP3L, RAP1GAP, RARRES1, RARRES2, RASGEF1B, RASGRP1, RASL11B, RASL12, RASSF2, RASSF5, RASSF8, RBP1, RBP4, RCN3, RDH5, REC114, RELN, RELT, RFX2, RGS22, RGS4, RGS9, RHBDL3, RHOU, RIMS3, RND2, RNF175, ROBO3, ROM1, ROR2, RPL3, RPP25, RPS6KA6, RTN1, RTN4, S100B, SAA1, SACK1B, SACK1G, SAMD11, SAMD5, SARDH, SAT1, SBK2, SBK3, SBSPON, SCARA3, SCARA5, SCD, SCGN, SCRG1, SCT, SEC14L2, SELENOM, SELP, SEMA3A, SEMA3D, SERPINA3, SERPINA5, SERPIND1, SERPINE2, SESN3, SFRP1, SFRP2, SFRP4, SFRP5, SGK2, SGSM1, SH3BGRL, SH3BP5, SH3GL3, SHD, SHOX2, SIX4, SKAP2, SLC16A11, SLC1A5, SLC1A7, SLC22A17, SLC22A3, SLC24A3, SLC26A7, SLC29A4, SLC2A10, SLC35F2, SLC35G1, SLC38A4, SLC39A8, SLC41A2, SLC5A12, SLC7A11, SLC9B2, SLCO2A1, SLIT3, SLN, SMAD6, SMAD7, SMAD9, SMIM1, SMIM10L2A, SMIM10L2B, SMOC1, SNAP25, SNED1, SNX22, SOD3, SOSTDC1, SOX5, SPIN4, SPINK2, SPN, SPOCK1, SPON1, SPP1, SQLE, SRC, SRCIN1, SRRM3, ST6GALNAC5, ST8SIA1, STAP2, STARD4, STAT4, STEAP1, STEAP2, STIMATE-MUSTN1, STX1B, SULF1, SUSD2, SV2A, SYNPR, SYT13, TAGLN, TBC1D8B, TBX15, TBX18, TBX5, TCEAL2, TCEAL7, TCF21, TDRP, THBS2, THBS3, THRSP, THY1, TIAM1, TIMP1, TLL1, TM6SF1, TMCC2, TMEFF2, TMEM100, TMEM108, TMEM119, TMEM132C, TMEM163, TMEM176A, TMEM176B, TMEM200C, TMEM229B, TMEM252, TMEM272, TMEM37, TMEM45A, TMEM59L, TMT1B, TNC, TNFSF13B, TNK2, TNNI1, TOP6BL, TP53I11, TPM3, TRABD2B, TRAF1, TRARG1, TRHDE, TRIP6, TRO, TSHZ2, TSKU, TSPAN7, TSTD1, TTLL7, TULP3, TWIST1, TWIST2, TYRO3, UBXN10, UCHL1, ULK4, UNC13D, UNC5C, UPB1, VAMP5, VASH1, VCAM1, VCAN, VIM, VSTM2L, VWDE, WASF1, WDR49, WHRN, WNK3, WNT2B, XKR4, XYLT1, YIPF7, ZNF365, ZNF385B, ZNF503, ZNF608, ZNF711, ZNF821
Column: pbio.3001229.s007.xlsx-808_DEGs_in_human_atrium-gene_name
Caption: substantial number of protein-coding genes were differentially expressed in the human atria and ventricles (**S2 Table**)  DEGs (protein-coding genes and lncRNAs) between the human atria and ventricles.(XLSX)  Click here for additional data file

Genes (373): AAK1, AASS, ABHD18, ACAA2, ACADS, ACADVL, ACAT1, ACBD5, ACO2, ACOT11, ACSL1, ACSS1, ACTA1, ADHFE1, ADRA1A, AGAP2, AIMP2, AK4, ALAD, ALAS1, ALDH1L1, ANKRD2, ANKRD33B, APOA1, APOBEC2, ASB10, ASB12, ASB14, ASB18, ASB2, ASIP, ATP5F1B, ATP6V0E2, AZGP1, B3GNT8, BCAT2, BCL11A, BDH1, BNIP3, BSG, BZW2, C10orf71, C19orf33, C19orf81, C1QL1, C3orf52, CA4, CCDC141, CCL11, CD36, CDCA2, CDH13, CDIN1, CFAP61, CHN1, CHN2, CHST9, CISH, CKMT2, CLIC5, COL23A1, COQ10A, COQ9, COX10, COX6A2, CPN2, CPNE4, CPT1B, CPT2, CPTP, CPVL, CRIP3, CTNNA3, CTXND1, CYB5R1, CYP1A1, CYP4B1, DBNDD1, DES, DGCR6, DGKG, DIO2, DIPK1C, DIRAS3, DLD, DLK1, DNAAF3, DOCK5, DOP1B, DPP4, DPYSL4, DUSP5, DUSP8, DYNC2I2, ECH1, EDARADD, EFCC1, EGFLAM, EHD3, EMILIN2, ENO3, ENOX1, EPDR1, ERICH5, ERVMER34-1, ETFDH, EXTL1, EYA1, F2RL3, F3, FABP3, FAM107A, FAM180A, FAM43A, FASTKD1, FBN2, FCN3, FEM1A, FER1L6, FGF18, FHL2, FHOD3, FLNC, FNDC1, FNDC10, FRK, FYB2, GABRA4, GABRE, GADD45A, GALNT17, GCAT, GCNT2, GCOM1, GJA3, GPAT3, GPNMB, GPT, GRAMD1B, GRIN3A, GRIP2, GRM1, GSDMC, GUCA1C, GUCY1B1, GYS1, H2AC25, H2BC21, H3C6, HADH, HADHB, HAND1, HBA1, HBA2, HEY2, HIGD1B, HMGCS2, HOOK2, HRH2, HSDL2, HSPB6, HSPB7, HYAL1, IDH2, IDO1, IMPA2, INPP4B, IP6K3, IPO13, IRX2, IRX3, IRX4, IRX5, IRX6, ISLR2, ITGA9, IVNS1ABP, JMJD7, KBTBD12, KCNA4, KCNAB2, KCNJ2, KCNJ8, KCNK6, KCNT1, KIF26B, KLHL34, KY, LBH, LCLAT1, LDHB, LDHD, LMO1, LMOD3, LPAR5, LPCAT3, LPL, LRRC10, LRRC14B, LRRC2, LSAMP, LSMEM2, LTF, MACROD1, MAP3K5, MAPKAPK3, MAPT, MASP1, MCCC2, MLYCD, MPC1, MPPED2, MRPS18B, MSS51, MT1HL1, MTTP, MYADML2, MYH7, MYH7B, MYL2, MYL3, MYOM1, MZT2A, N4BP3, NAV1, NCEH1, NDRG4, NDUFS3, NFU1, NLGN1, NOAZFP, NPPC, NRAP, NRK, NT5M, NUDT4, NUDT6, OGDH, OR51E1, P2RX3, PAFAH2, PAIP2B, PALM2AKAP2, PARP1, PCDH7, PDE11A, PDE1C, PDE3A, PDK4, PDP1, PERM1, PEX7, PFKFB2, PFKM, PHACTR1, PHETA1, PHLDA1, PHLDB2, PINK1, PITPNM1, PKD1L1, PKIA, PKP2, PLA2G4F, PLCL1, PPARGC1B, PPFIBP1, PPM1K, PPP1R1C, PRDM16, PRODH, PRR33, PTGDR2, PTGER4, PTP4A3, PTPN3, PTPN5, PTPRM, PXMP2, PYGM, PYROXD2, QRFPR, RAPSN, RASD2, RCAN1, REP15, RET, RHOF, RHOQ, RILP, RNF122, RPL3L, RXRG, SCGB1D2, SCUBE3, SCX, SDHB, SDSL, SEC14L5, SGPP2, SH3GL2, SH3RF2, SHISA4, SLC12A7, SLC1A4, SLC25A20, SLC25A30, SLC25A34, SLC25A4, SLC2A1, SLC2A5, SLC30A2, SLC31A2, SLC35F1, SLC38A1, SLC47A1, SLC9C1, SLX9, SMCO1, SMYD1, SMYD2, SNAP91, SOX11, SRGAP3, ST6GALNAC1, ST8SIA2, STRADB, SV2B, SYPL2, TCAF1, TCF15, TDRD1, TENM2, THBS4, TJP2, TLL2, TMC6, TMEM116, TMEM120A, TMEM143, TMEM38A, TMEM65, TMEM74, TNFAIP8, TNFRSF11B, TNFRSF12A, TNNC1, TNNI3, TOMM6, TOR4A, TOX, TPO, TPRN, TRIM54, TUBA3D, TUBA3E, TWF2, UBE2QL1, UQCRC1, VDAC1, VEGFD, VPS8, VTN, WDR31, WDR62, WIPI1, WNT9A, XIRP2, XPO4, XPR1, ZHX2, ZNF367, ZNF710
Column: pbio.3001229.s007.xlsx-381_DEG_in_human_ventricle-gene_name

Genes (32): GATA5, GATA6, GJA1, GJA5, HCN4, JPH2, KCNA5, KCNE1, KCNE3, KCNJ2, KCNJ5, KCNJ8, KCNK3, KCNN2, MYH6, MYL4, NEBL, NKX2-5, NKX2-6, PITX2, RYR2, SCN1B, SCN2B, SCN3B, SCN4B, SCN5A, SHOX2, SOX5, SYNE2, SYNPO2L, TBX5, ZFHX3
Column: pbio.3001229.s014.xlsx-Fig_S3D-Unnamed_1
Caption: genome in the mouse heart. The raw data for A–D can be found in **S2 Data**  The individual numerical values in S1A–S1D; S2A–S2E; S3A–S3E; S4A–S4F; S5A–S5E Figs.(XLSX)  Click here for additional data file

Genes (38): ACTA1, ACTC1, ACTN2, ANKRD1, BRAF, CALM3, CASQ2, CAV3, COX15, CSRP3, DES, FHL1, FHOD3, GLA, JPH2, KLF10, MAP2K1, MAP2K2, MYBPC3, MYH6, MYH7, MYL2, MYL3, MYOM1, MYPN, NDUFAF1, NDUFV2, NEXN, OBSCN, PDLIM3, RAF1, SLC25A3, SLC25A4, SOS1, TCAP, TNNC1, TNNI3, TPM1
Column: pbio.3001229.s014.xlsx-Fig_S3D-Unnamed_4

Genes (38): ACTC1, ACTN2, ANKRD1, CASQ2, CAV3, COX15, DES, FHL1, FHOD3, GLA, JPH2, KLF10, MAP2K1, MAP2K2, MYBPC3, MYH7, MYL2, MYL3, MYO6, MYOM1, MYPN, NDUFAF1, NDUFV2, NEXN, OBSCN, PDLIM3, PRKAG2, RAF1, SLC25A3, SLC25A4, SRI, TCAP, TNNC1, TNNI3, TNNT2, TPM1, TRIM63, TTN
Column: pbio.3001229.s014.xlsx-Fig_S3D-Unnamed_5

Genes (20): ACVR1, ACVR2B, ALDH1A2, CITED2, ELN, GATA4, GATA6, GJA1, HAND2, IRX4, JAG1, MED13L, MYH11, MYH6, NKX2-6, NOTCH1, PDGFRA, SMAD6, TBX20, VEGFA
Column: pbio.3001229.s014.xlsx-Fig_S3D-Unnamed_8

Genes (18): CITED2, ELN, GATA6, GJA1, HAND2, IRX4, JAG1, MED13L, MYH6, MYH7, NKX2-5, NKX2-6, PDGFRA, SMAD6, TBX20, TBX5, VEGFA, ZFPM2
Column: pbio.3001229.s014.xlsx-Fig_S3D-Unnamed_9

Genes (49): AASS, ANKRD2, APOA1, ASIP, AZGP1, C1QL1, C3orf52, CDCA2, CPNE4, CPVL, DGKG, DLK1, EDARADD, ENOX1, F2RL3, FAM180A, FBN2, FRK, GABRA4, GCAT, HAND1, HRH2, IRX6, ISLR2, KCNAB2, LPAR5, MSS51, NLGN1, NPPC, P2RX3, PPP1R1C, PTPN5, PYROXD2, QRFPR, RHOF, SCUBE3, SGPP2, SLC2A5, SLC35F1, SOX11, ST6GALNAC1, ST8SIA2, SYPL2, TDRD1, TENM2, TLL2, TNFRSF11B, WDR31, WDR62
Column: pbio.3001229.s014.xlsx-Fig_S4B-Unnamed_19

Genes (24): CCN2, CHL1, CLEC2D, COX6A2, DAPK2, EPHA4, FBLN7, FLRT1, GABRB3, HEY2, IRX5, KCNA3, KCNJ2, KCNJ3, LMAN1L, MYL2, NKX2-6, NR2F1, SAMD11, SMAD6, TAGLN, TBX5, TRABD2B, TSKU
Column: pbio.3001229.s013.xlsx-Fig_2E-Unnamed_7
Caption: colors indicate different anatomic regions. The raw data for B–E can be found in **S1 Data**  The individual numerical values in Figs 1B–1E; 2A–2I; 3A–3F; 4A–4D, 4F, 4G; 5A–5D.(XLSX)  Click here for additional data file

Genes (119): ABCC9, ACTA1, ACTC1, ACTN2, ACVR1, ACVR2B, ALDH1A2, ANKRD1, BRAF, CALM3, CALR3, CASQ2, CAV1, CAV3, CITED2, COA5, COX15, CRELD1, CRIPTO, CSRP3, CUX2, DES, ELN, FHL1, FHOD3, FOXH1, FXN, GATA4, GATA5, GATA6, GDF1, GJA1, GJA5, GLA, HAND2, HCN4, IRX4, JAG1, JPH2, KCNA5, KCND3, KCNE1, KCNE2, KCNE3, KCNE4, KCNE5, KCNH2, KCNJ2, KCNJ5, KCNJ8, KCNK3, KCNN2, KCNN3, KCNQ1, KLF10, LEFTY2, LMNA, MAP2K1, MAP2K2, MED13L, MRPL3, MTO1, MYBPC3, MYH11, MYH6, MYH7, MYL2, MYL3, MYL4, MYLK2, MYO6, MYOM1, MYPN, NDUFAF1, NDUFV2, NEBL, NEXN, NKX2-5, NKX2-6, NODAL, NOTCH1, OBSCN, PDGFRA, PDLIM3, PITX2, PRKAG2, PRRX1, RAF1, RYR2, SCN10A, SCN1B, SCN2B, SCN3B, SCN4B, SCN5A, SHOX2, SLC25A3, SLC25A4, SMAD6, SOS1, SOX5, SRI, SYNE2, SYNPO2L, TBX1, TBX20, TBX5, TCAP, TFAP2B, TNNC1, TNNI3, TNNT2, TPM1, TRIM63, TTN, VEGFA, ZFHX3, ZFPM2, ZIC3
Column: pbio.3001229.s013.xlsx-Fig_3C-Unnamed_1

Genes (266): ASCL1, ASCL2, ATF1, ATF2, ATF3, ATF4, ATF7, ATOH1, BACH1, BACH2, BARX1, BATF, BCL11A, BCL6, BHLHA15, BHLHE40, BHLHE41, CDX2, CDX4, CLOCK, CRX, CTCF, CUX1, CUX2, DLX3, DMRT1, DUX4, E2F1, E2F3, E2F4, E2F6, E2F7, EBF1, EBF2, EGR1, EGR2, EHF, ELF1, ELF3, ELF4, ELF5, ELK1, ELK4, EOMES, ERG, ESRRB, ETS1, ETV1, ETV2, ETV4, FLI1, FOSL2, FOXA1, FOXA2, FOXA3, FOXD3, FOXF1, FOXH1, FOXK1, FOXK2, FOXL2, FOXM1, FOXO1, FOXO3, FOXP1, GABPA, GATA1, GATA2, GATA3, GATA4, GATA6, GFI1B, GFY, GLI2, GLI3, GLIS3, GRHL2, GSC, HAND2, HIC1, HINFP, HLF, HNF1B, HNF4A, HOXA1, HOXA10, HOXA11, HOXA13, HOXA2, HOXA9, HOXB13, HOXB4, HOXC9, HOXD10, HOXD11, HOXD12, HOXD13, IRF1, IRF2, IRF3, IRF4, IRF8, ISL1, JUNB, JUND, KLF10, KLF14, KLF3, KLF4, KLF5, KLF6, KLF9, LEF1, LHX1, LHX2, LHX3, MAFA, MAFB, MAFF, MAFK, MAX, MAZ, MEF2A, MEF2B, MEF2C, MEF2D, MEIS1, MITF, MNT, MYB, MYF5, MYNN, MYOG, NANOG, NEUROD1, NEUROG2, NF1, NFE2L2, NFIL3, NKX2-1, NKX2-2, NKX2-5, NKX3-1, NKX6-1, NPAS2, NR5A2, NRF1, OLIG2, OTX2, PAX5, PAX6, PAX7, PAX8, PBX1, PBX2, PBX3, PDX1, PGR, PHOX2A, PHOX2B, PITX1, PKNOX1, POU2F3, POU3F1, POU5F1, PPARA, PRDM1, PRDM10, PRDM14, PRDM15, PRDM9, PROP1, PTF1A, RARA, RARG, RFX1, RFX2, RFX5, RFX6, RORA, RUNX1, RUNX2, SCRT1, SF1, SIX1, SIX2, SIX4, SMAD2, SMAD3, SMAD4, SOX10, SOX15, SOX17, SOX2, SOX3, SOX4, SOX6, SOX9, SP1, SP2, SP5, SPDEF, SPIB, STAT1, STAT3, STAT4, STAT6, TBR1, TBX20, TBX21, TBX5, TBX6, TCF12, TCF21, TCF3, TCF4, TCF7, TEAD1, TEAD2, TEAD3, TEAD4, TFE3, TGIF1, TGIF2, THRA, THRB, TRPS1, TWIST2, USF1, USF2, VDR, WT1, YY1, ZBTB12, ZBTB18, ZBTB33, ZEB1, ZEB2, ZFP3, ZFP57, ZFX, ZIC3, ZKSCAN1, ZNF136, ZNF16, ZNF165, ZNF189, ZNF263, ZNF264, ZNF317, ZNF322, ZNF341, ZNF382, ZNF41, ZNF415, ZNF416, ZNF467, ZNF519, ZNF528, ZNF669, ZNF675, ZNF692, ZNF7, ZNF711, ZNF768, ZSCAN22
Column: pbio.3001229.s013.xlsx-Fig_3F-Unnamed_6; pbio.3001229.s012.xlsx-Human_distal_motif_TF-Gene; pbio.3001229.s012.xlsx-Human_proximal_motif_TF-Gene; pbio.3001229.s010.xlsx-Human_distal_motif_TF-Gene; pbio.3001229.s010.xlsx-Human_proximal_motif_TF-Gene

Genes (230): ACHE, ADAM19, ADAMTS19, ADAMTS2, ADAMTS8, ADAMTSL2, ADCY7, ADM, AEBP1, AHNAK2, ALCAM, ALDH1A3, ALDH1L2, AMIGO2, ANGPT1, ANGPTL7, ARHGEF26, ASPNAT, ASTN2, BGN, BMP10, BMX, BOK, BRSK1, CA11, CA3, CA5B, CACNA1D, CACNA2D2, CAMK1D, CCDC152, CCDC80, CDK14, CDO1, CFH, CHL1, CHRDL1, CIB2, CNTFR, COL13A1, COL14A1, CPT1C, CPXM1, CPZ, CTSK, DAPK2, DDR1, DENND2D, DKK3, DPT, DPYSL3, DUSP4, EEF1A1, EFEMP1, EGR1, ENO2, ENPP2, EPHA4, EPHA7, ESR1, EVC, EVC2, EXOC3L2, FASN, FAT3, FBLN1, FBLN5, FBLN7, FBXO17, FGF11, FGFR2, FLRT1, FLRT2, FMOD, FN1, FNDC4, FOS, FOXC1, FRAS1, GAS1, GATA5, GDF10, GJA5, GLI2, GLP1R, GNAO1, GNG8, GPM6A, GREB1L, GRIA3, GRIK5, GRIN2C, GRIP1, GXYLT2, HCN1, ID4, IGFBP3, IGFBP6, INHBA, KCNJ3, KCNT2, KIAA0408, KIF1A, KIF3C, KIF5C, KRT18, LGI2, LGR6, LINGO1, LONRF3, LRRC17, LRRN2, LYVE1, MAP1B, MAPK10, MARVELD1, MATN2, MDFI, MFAP4, MGP, MR1, MTHFD1L, MYBPHL, MYL4, MYL7, MYRIP, NEB, NNAT, NPPA, NPY1R, NR2F1, NR2F2, NTM, NTN3, OLFM1, OLFML2B, OMD, OSR1, PAM, PDE3B, PDLIM4, PHGDH, PKHD1L1, PLA2G4A, PLCB2, PLP1, PLVAP, PLXNB3, PLXNC1, PODN, PPP1R1B, PRKAR2B, PRRX2, PRSS23, PSAT1, PSD, PTGFR, PTGIS, PTGS1, PTGS2, PTK7, PTPN13, PTPRF, RAB33A, RABGAP1L, RBP1, RBP4, RCN3, RFX2, RHBDL3, ROR2, RPP25, RPS6KA6, S100B, SARDH, SAT1, SBK2, SBK3, SCARA3, SCD, SEMA3A, SEMA3D, SFRP1, SFRP2, SFRP5, SHD, SHOX2, SLC1A5, SLC1A7, SLC22A17, SLC2A10, SLC39A8, SLC41A2, SLCO2A1, SLIT3, SMAD6, SMAD7, SMAD9, SMIM1, SMOC1, SOX5, SPON1, SRC, STEAP2, SULF1, SV2A, TBC1D8B, TBX5, TCF21, THBS3, TLL1, TMEM100, TMEM108, TMEM119, TMEM163, TMEM252, TMEM45A, TNFSF13B, TNNI1, TRO, TWIST2, TYRO3, VCAM1, VIM, WASF1, WNT2B, XYLT1, ZNF365, ZNF385B, ZNF503
Column: pbio.3001229.s013.xlsx-Fig_4A-Unnamed_1

Genes (98): ACAA2, ACADS, ACADVL, ACAT1, ACSL1, ACTA1, ADHFE1, ADRA1A, AIMP2, ALAD, ALAS1, ASB10, ASB14, ASB2, BCAT2, BDH1, BNIP3, BSG, C10orf71, CA4, CD36, CKMT2, COQ10A, COQ9, COX10, COX6A2, CPN2, CPT2, CYP1A1, CYP4B1, DES, DLD, ECH1, ENO3, ETFDH, FABP3, FHL2, GADD45A, GPT, GRAMD1B, GRM1, HADH, HADHB, HIGD1B, HSPB6, IDH2, IMPA2, IP6K3, IPO13, IRX3, IRX4, IVNS1ABP, KCNJ8, KY, LBH, LCLAT1, LDHB, LDHD, LMOD3, LPL, LRRC14B, LRRC2, MACROD1, MAP3K5, MAPT, MLYCD, MPPED2, MRPS18B, MYH7B, MYL2, MYL3, NRAP, OGDH, OR51E1, PKIA, PRDM16, PTP4A3, PXMP2, RASD2, RILP, RPL3L, RXRG, SDHB, SH3RF2, SLC12A7, SLC25A20, SLC25A34, SLC25A4, SMYD2, STRADB, TCF15, TMEM143, TNFAIP8, TNNC1, TWF2, UQCRC1, VTN, XIRP2
Column: pbio.3001229.s013.xlsx-Fig_4A-Unnamed_14

Genes (328): ACAA2, ACADS, ACADVL, ACAT1, ACHE, ACSL1, ACTA1, ADAM19, ADAMTS19, ADAMTS2, ADAMTS8, ADAMTSL2, ADCY7, ADHFE1, ADM, ADRA1A, AEBP1, AHNAK2, AIMP2, ALAD, ALAS1, ALCAM, ALDH1A3, ALDH1L2, AMIGO2, ANGPT1, ANGPTL7, ARHGEF26, ASB10, ASB14, ASB2, ASPNAT, ASTN2, BCAT2, BDH1, BGN, BMP10, BMX, BNIP3, BOK, BRSK1, BSG, C10orf71, CA11, CA3, CA4, CA5B, CACNA1D, CACNA2D2, CAMK1D, CCDC152, CCDC80, CD36, CDK14, CDO1, CFH, CHL1, CHRDL1, CIB2, CKMT2, CNTFR, COL13A1, COL14A1, COQ10A, COQ9, COX10, COX6A2, CPN2, CPT1C, CPT2, CPXM1, CPZ, CTSK, CYP1A1, CYP4B1, DAPK2, DDR1, DENND2D, DES, DKK3, DLD, DPT, DPYSL3, DUSP4, ECH1, EEF1A1, EFEMP1, EGR1, ENO2, ENO3, ENPP2, EPHA4, EPHA7, ESR1, ETFDH, EVC, EVC2, EXOC3L2, FABP3, FASN, FAT3, FBLN1, FBLN5, FBLN7, FBXO17, FGF11, FGFR2, FHL2, FLRT1, FLRT2, FMOD, FN1, FNDC4, FOS, FOXC1, FRAS1, GADD45A, GAS1, GATA5, GDF10, GJA5, GLI2, GLP1R, GNAO1, GNG8, GPM6A, GPT, GRAMD1B, GREB1L, GRIA3, GRIK5, GRIN2C, GRIP1, GRM1, GXYLT2, HADH, HADHB, HCN1, HIGD1B, HSPB6, ID4, IDH2, IGFBP3, IGFBP6, IMPA2, INHBA, IP6K3, IPO13, IRX3, IRX4, IVNS1ABP, KCNJ3, KCNJ8, KCNT2, KIAA0408, KIF1A, KIF3C, KIF5C, KRT18, KY, LBH, LCLAT1, LDHB, LDHD, LGI2, LGR6, LINGO1, LMOD3, LONRF3, LPL, LRRC14B, LRRC17, LRRC2, LRRN2, LYVE1, MACROD1, MAP1B, MAP3K5, MAPK10, MAPT, MARVELD1, MATN2, MDFI, MFAP4, MGP, MLYCD, MPPED2, MR1, MRPS18B, MTHFD1L, MYBPHL, MYH7B, MYL2, MYL3, MYL4, MYL7, MYRIP, NEB, NNAT, NPPA, NPY1R, NR2F1, NR2F2, NRAP, NTM, NTN3, OGDH, OLFM1, OLFML2B, OMD, OR51E1, OSR1, PAM, PDE3B, PDLIM4, PHGDH, PKHD1L1, PKIA, PLA2G4A, PLCB2, PLP1, PLVAP, PLXNB3, PLXNC1, PODN, PPP1R1B, PRDM16, PRKAR2B, PRRX2, PRSS23, PSAT1, PSD, PTGFR, PTGIS, PTGS1, PTGS2, PTK7, PTP4A3, PTPN13, PTPRF, PXMP2, RAB33A, RABGAP1L, RASD2, RBP1, RBP4, RCN3, RFX2, RHBDL3, RILP, ROR2, RPL3L, RPP25, RPS6KA6, RXRG, S100B, SARDH, SAT1, SBK2, SBK3, SCARA3, SCD, SDHB, SEMA3A, SEMA3D, SFRP1, SFRP2, SFRP5, SH3RF2, SHD, SHOX2, SLC12A7, SLC1A5, SLC1A7, SLC22A17, SLC25A20, SLC25A34, SLC25A4, SLC2A10, SLC39A8, SLC41A2, SLCO2A1, SLIT3, SMAD6, SMAD7, SMAD9, SMIM1, SMOC1, SMYD2, SOX5, SPON1, SRC, STEAP2, STRADB, SULF1, SV2A, TBC1D8B, TBX5, TCF15, TCF21, THBS3, TLL1, TMEM100, TMEM108, TMEM119, TMEM143, TMEM163, TMEM252, TMEM45A, TNFAIP8, TNFSF13B, TNNC1, TNNI1, TRO, TWF2, TWIST2, TYRO3, UQCRC1, VCAM1, VIM, VTN, WASF1, WNT2B, XIRP2, XYLT1, ZNF365, ZNF385B, ZNF503
Column: pbio.3001229.s011.xlsx-328_shared_DEGs-Unnamed_1
Caption: muscle contraction, which were highly similar to those of the human heart (S4A Fig, **S6 Table**)  Conserved and species-specific DEGs between the atria and ventricles in human and mouse hearts.(XLSX)  Click here for additional data file

Genes (198): AASS, AKAP3, AKR1C1, ANKRD2, APOA1, APOB, ASIP, ASPG, ASXL3, ATP1B4, AZGP1, BHMT2, BMP7, BNC2, BRINP3, C17orf107, C1QL1, C1orf105, C3orf52, CADM2, CADPS, CAPN3, CDCA2, CFHR1, CHGB, CHODL, CHRNE, CLDN11, CLDN18, CLSTN2, CLSTN3, CMTM5, CNTN1, CNTN3, CNTN4, COL19A1, COL24A1, COL9A1, CPNE4, CPVL, CRHBP, CRTAC1, CYP4X1, DGKG, DHRS9, DKK2, DLK1, DMC1, DMGDH, DNAJC6, DNALI1, DNASE1L3, DNER, DSC1, EDARADD, ELMOD1, ENO2, ENOX1, F10, F2RL3, FAAH, FAIM2, FAM180A, FAM216B, FBN2, FBXO2, FCGBP, FRK, FRRS1L, GABRA4, GABRB3, GCAT, GJD2, GNAL, GPC5, GPR183, GRIK2, H1-3, HAND1, HRH2, HS3ST3A1, HSD17B14, HTR4, ID4, IRX6, ISLR2, ITGA10, ITLN1, KCNA3, KCNAB2, KCNK1, L3MBTL4, LDOC1, LEP, LGALS12, LMAN1L, LMO3, LPAR3, LPAR5, LRRC7, LRRN3, MAL2, MARCO, MBNL3, MCOLN3, MGARP, MPZ, MSS51, MYOZ1, NALF2, NGFR, NKX3-1, NLGN1, NMNAT2, NPPC, NRIP3, NTRK2, OIT3, OLFM2, OTOGL, P2RX3, PABPC4L, PABPC5, PCDH20, PCSK1N, PDCD1, PGBD5, PKD1L1, PLA2G12B, PLAAT5, PLCH1, PMP2, PNMA2, POF1B, PPP1R1C, PRIMA1, PRKG2, PRSS35, PTGER3, PTPN5, PTPRQ, PYROXD2, QRFPR, RASGRP1, RGS9, RHOF, S100B, SACK1B, SACK1G, SAMD11, SBSPON, SCGN, SCUBE3, SERPINA5, SFRP4, SGPP2, SGSM1, SH3GL3, SLC29A4, SLC2A5, SLC35F1, SLC5A12, SLC7A11, SLC9B2, SNAP25, SOSTDC1, SOX11, SPOCK1, SQLE, ST6GALNAC1, ST8SIA1, ST8SIA2, STAT4, STEAP2, SYNPR, SYPL2, SYT13, TCEAL7, TDRD1, TENM2, TLL2, TMEM132C, TMEM200C, TMEM59L, TMT1B, TNFRSF11B, TOP6BL, TSTD1, ULK4, UNC13D, UNC5C, UPB1, VSTM2L, VWDE, WDR31, WDR49, WDR62, ZNF711
Column: pbio.3001229.s011.xlsx-199_human_specific_DEGs-Unnamed_1

Genes (152): ABCB1, ABCC8, ACKR5, ACY3, AHSG, AKR1B10, AP1S3, ARC, ARHGAP20, ARL5C, ATP2A1, BEND4, BFSP2, BMP3, C1QTNF9B, CA7, CACNA1S, CAMK1G, CCDC157, CD207, CDH20, CHRM3, CHST4, CILP2, CITED1, CLCN1, CLEC2L, CNGB3, CNTF, COMP, COX6B2, CRYBA4, CRYBB1, CYP2E1, CYP2S1, CYTL1, DAPP1, DDC, DEGS2, ENKUR, ENPP6, EPHA1, ESPN, FBP2, FBXL16, FCAMR, FCHO1, FGF16, GABRA3, GCNT1, GDF7, GZMM, HPGD, HTRA4, ICAM4, IGFALS, IGFBPL1, IGSF23, ITGB6, ITIH2, KCNA1, KCNJ15, KIAA0513, KIF6, KLHL4, LAD1, LBP, LGALS4, LINGO3, LRG1, LRRC15, LRRN4, LRTM1, LSMEM1, MAP7, MLANA, MOV10L1, MR1, MSLN, MYBPC2, MYL1, MZB1, NABP1, NKAIN1, NKAIN4, NRG2, NXPE4, OPCML, OPN4, PANX2, PCK1, PDE4C, PDZRN4, PFKFB1, PGBDF, PIRT, PLA1A, PPP1R1B, PRKCQ, PRR15, PRSS53, RAB3B, RASEF, RGS7, RNF128, RP1, RXFP1, RYR3, SALL1, SARDH, SCN10A, SCX, SDS, SEPTIN3, SHROOM2, SLAMF9, SLC17A7, SLC18A2, SLC22A1, SLC24A2, SLC24A4, SLC28A2, SMPD3, SOST, SRRM4, SV2A, SYN2, TAT, TCF23, TEKT4, TG, TMEM158, TMEM171, TMEM52, TMEM82, TMOD4, TRIM67, TRIM72, TRPC3, UCP3, UNC5A, UPK1B, UPK3B, UTS2B, VDR, VWA3A, WFDC1, WNK4, YBX2, YIPF7, ZFR2, ZMYND15
Column: pbio.3001229.s011.xlsx-150_mouse_specific_DEGs-Unnamed_1

Paper: PMC8130971
